Gene lists read by software from the paper's tables and supplementary files (Rummagene). Names were converted to human gene symbols, whatever the organism studied; row order is not kept.

Genes (24): CD59, CD151, CD9, ANPEP, MCAM, CCR7, ITGA5, CXCR4, IGF1R, NGFR, CD44, BSG, L1CAM, INSR, ALCAM, ABCB1, CD47, B3GAT1, ITGB1, CD200, CD46, ITGA1, CD63, ITGB3
Column: 41598_2017_Article_13497.nxml--Unnamed_0
Caption: display distinct morphologies that reflect their heterogeneous genetic make-up. For instance, the Kelly and BE(2)-M**1**  Physiological function and role in cancer of surface antigens highly expressed on SH-SY5Y cellsAssociated with malignant NBCD140bCD140aCD184CD221CD57CD243GD2CD44CD171Tumor migration, invasion and metastasisCD166CD146CD147CD97CD13Immuno modulatory effectsCD47CD59HLA-A,-B,-CCD46CD197CD200TetraspaninsCD63CD151CD9Integrin signalingCD49bCD29CD49aCD49cCD49dCD61CD49eCD51/61Nutrition uptakeCD220Associated with biologically favorable NBCD271

Paper: PMC5648761
